Gene lists read by software from the paper's tables and supplementary files (Rummagene). Names were converted to human gene symbols, whatever the organism studied; row order is not kept.

Genes (7): FASN, PPARG, ACACA, IL6, TNF, DUSP12, SCD
Column: HEP-70-1099-s001.docx-2-Human
Caption: corresponding primary antibodies overnight at 4°C. The indicated antibodies are listed in Supporting Table **S1**  Click here for additional data file

Paper: PMC6850665
